Paper: PMC7011539
Gene lists read by software from the paper's tables and supplementary files (Rummagene). Names were converted to human gene symbols, whatever the organism studied; row order is not kept.

Column: 12920_2020_692_MOESM1_ESM.docx-6-Gene_name
Caption: described by the manufacturer using Light Cycler®. Primers are listed in the Additional file **1**  Additional file 1: Figure S1. Vector map pcDNA 3.1 (+)-STAiR18. Figure S2. Vector map pcDNA 3.1 (+)-cypB. Figure S3. Survival of INA-6 cells depends on IL-6-induced STAT3 activation. Figure S4. Determination of CyclophillinB copy number. Figure S5. INA-6 cell vitality after ActinomycinD treatment. Figure S6. Identification of STAiR18 isoforms by capture RNA-sequencing. Figure S7. STAiR18 polyadenylation. Figure S8. Survival of INA-6 myeloma cells depends on STAiR18. Figure S9. Survival of myeloma cells depends on STAiR18. Figure S10. Comparison of genes regulated by STAT3 and STAiR18 knockdown. Figure S11. STAT3 protein levels are STAiR18 regulated. Figure S12. STAiR18 associates with specific RNA and DNA targets. Table S1. (q) PCR primers. Table S2. Stealth siRNAs. Table S3. Antibodies. Table S4. ChIRP oligonucleotides. Table S5. Duplication of STAiR18 in the Neandertal and Denisova genomes. Table S6. Absence of STAiR18 duplication in other primate genomes. Table S7. Genes regulated by STAT3 knockdown. Table S8. Genes regulated by STAiR18 knockdown. Table S9. Genes regulated by STAT3 and STAiR18 knockdown. Table S10. RNA interaction partners of STAiR18
Genes (345): ABCA6 ABHD3 ACE2 ACP3 ADAMTSL4 AGTR1 AHNAK AHR AIM2 AJUBA ALDH2 ANG ANKRD30B ANTXR2 AP3S1 APOBR APOF ARHGAP17 ARHGAP21 ARHGEF10L ARHGEF17 ARL11 ASNS ASS1 ATG2B ATP1B3 ATP2B4 ATP8B1 BACE1 BCAS4 BCL11A BCL2A1 BCL3 BCL6 BEST3 BHLHE40 BLTP3A BMPR1A BTBD8 BTG2 C10orf67 C11orf16 C1QL1 C6orf89 CALHM2 CASK CATSPERD CCDC120 CCDC190 CCDC34 CCL1 CCL14 CCL2 CCL22 CCR3 CD38 CD69 CD83 CD8B CDCA7 CDKN2D CDRT15L2 CEACAM3 CEMIP2 CERK CERS3 CES1 CHAC1 CHL1 CHPF CHRM1 CHSY3 CNOT12 CNTLN CNTNAP3 COL14A1 COL8A2 COPA COPZ2 CPEB4 CSNK1G3 CTH CTTN CXCR4 CYP4F2 DCLK1 DDI1 DEFB107A DEFB116 DEK DIP2C DNAJB9 DRD5 DSC1 EFCAB5 EIF2AK3 EIF5 EMX2 ERICH6B FADS1 FAM162B FAM221A FAS FBLN5 FBN1 FBXO15 FCER2 FCMR FCRL2 FCRL5 FCRLA FGF8 FHDC1 FIGLA FUT8 FYB2 GAL3ST3 GLI2 GNA12 GOLM1 GPR148 GPR18 GPR65 GPRC5D GRAMD1B GRIA4 GSTO2 GUCY2C HAVCR1 HBEGF HEG1 HEPHL1 HES7 HHEX HHIP HIVEP3 HMGA2 HNRNPA1 HOXA11 HOXA13 HOXC9 HSD3B1 HSPG2 HTR3D HTR5A HYDIN IFI27 IL13RA1 IL16 IL24 IL2RB IRAG1 IRF9 IRS1 IRX3 ISG15 ITGA6 ITGA8 ITIH5 IZUMO1 KATNBL1 KCNJ10 KDM3A KLF2 KLHL24 KPLCE KRTAP19-4 KRTAP9-8 KRTAP9-9 KSR1 L1CAM LAPTM4A LBP LCE5A LMF1 LRRC2 LYL1 MAOB MAP3K8 MARVELD3 MBNL2 MLF1 MMRN2 MOB3B MSMB MT1E MT1F MT1G MT1H MTIF2 MXRA7 MYO1B NBPF11 NEK10 NLRP5 NMRK1 NPY1R NRK NRXN3 NUMBL NUP62CL OLFML3 OR2AT4 OR4A5 OR51E1 OR5M3 OR6C4 OR8B2 OR8D4 OR9G1 PAIP2B PALM2AKAP2 PALS1 PAQR9 PARD6B PCDHGB4 PDGFRA PDK1 PDZD7 PDZRN4 PGM3 PHF20L1 PHGDH PIM2 PLA2G4D PLEKHG1 PLPP5 PLS1 PMP22 PNPLA7 POU2AF1 PPME1 PRAMEF19 PRAMEF4 PRC1 PRDM1 PRSS55 PSMD7 PSMG4 PTH PTP4A1 PTP4A3 PTPRZ1 PWWP2A PXDC1 RAB37 RAB3IP RAB40B RAB9B RALGPS2 RAPGEF4 RASGRP2 RCN2 RGS20 RIPOR2 RMND5A RNF166 RUNX1 S1PR1 SCIMP SEC24D SECISBP2L SEL1L SENP1 SERPINA10 SERPINI1 SF3B3 SGK1 SH3RF3 SIRPG SIRT5 SIT1 SLAMF7 SLC12A8 SLC17A8 SLC25A24 SLC39A12 SLC47A1 SLC51B SLC7A11 SNN SOCS3 SP110 SPIB SPMIP2 SPMIP8 SPN SPP1 SRPK2 SSR1 ST6GAL1 ST8SIA4 STAM STAT3 STRA6 SURF4 SVEP1 SYN3 TAGAP TAS2R7 TBX5 TCP1 TDG TENT4B TEX44 THAP2 THNSL1 TIE1 TK2 TLE1 TLR4 TMED5 TMEM38B TP63 TPPP TRAF3IP3 TRIM29 TRIM34 TRIM37 TRPM8 TSPEAR TTBK1 TUBAL3 TUBB3 TWSG1 ULBP3 USB1 VANGL1 VAT1L VAX1 VSX2 WFS1 XBP1 YBX3 YPEL2 ZFYVE28 ZNF135 ZNF184 ZNF236 ZNF345 ZNF584 ZNF697 ZNF738 ZNF879 ZSCAN5B
